Source: Rummagene, which extracts columns of genes from supplementary tables. Genes are given as human symbols even where the study used another organism, and not in the table's order.

Genes (127): TMEM144 LYRM1 NTSR2 FXYD1 HPCA ZSCAN31 LYRM9 GRM3 TTC1 SH3GL3 NDRG2 KCNK1 PARP8 SNCG REPS2 MORF4L2 COX5B SIRT5 ACSL4 SELENOP EVI2A NANOS1 YPEL5 BEST1 GRM1 GNAI1 CCDC121 IMPA1 MMD ETNPPL ATP5PB PLCL1 MDH1 PGBD5 PDE6D TSNAX CRYL1 ATP5MG CA4 GUK1 VSX1 THTPA USP33 SGK3 CAMK2G DHRS9 GPR22 SERPINI1 CRBN ORC4 MAGEH1 ANXA7 SELENOW MSRB2 NSL1 CASQ1 TCEAL2 CDC42 UGT8 CHN1 MAT2B ENPP4 FEZF2 PEX11B PPFIA2 CRYM MBP CYRIB SAR1A BCAS1 AGTPBP1 PPP1R1A DYNC1I1 CPNE6 TPM3 FUT9 TTPA RERGL ENPP2 TCEAL1 CYTH1 RND1 SLC30A10 POPDC3 FBXO3 SH3GL2 NDUFS3 PPA1 HPCAL4 MYBPC1 CCK SLC31A2 PEX19 ANKS1B ATRNL1 ADD3 PRPSAP2 CLCA4 CRYZL1 GABARAPL2 ROGDI CALM2 HPRT1 ARRB1 SPAST EPB41L3 ACYP2 SNX11 KCNJ3 VIP ANKRD46 GABRB2 SHTN1 MRPL49 SLCO1A2 S1PR1 FHIT PPP2R5A SCHIP1 EDIL3 BASP1 AKR7A3 SLC16A7 UROS CUTC ANXA3 MGST3
Column: 13073_2023_1207_MOESM2_ESM.xlsx-Verhaak_et_al-VERHAAK_GLIOBLASTOMA_NEURAL

Genes (176): SATB1 FBXO21 CAMSAP2 PDE10A RUFY3 ATAT1 TAF5 MARCKSL1 ZNF821 MMP15 LRRTM4 CKB TOP2B SLCO5A1 MYO10 NKX2-2 MVB12B MYT1 ATP1A3 GADD45G KLRC3 SPTBN2 TMEFF1 KDM1A FERMT1 BCL7A CSNK1E PELI1 MARCKS LPAR4 MAPT KLRK1 GPR17 CASK NCALD ADGRL3 PLCB4 MCM10 MTSS1 BCAN GSK3B CLGN PLAAT1 P2RX7 CDKN1B DPF1 RAP2A CDC7 CSPG5 MMP16 SEC61A2 SLC1A1 NRXN1 DLL3 PAK5 ZNF804A KLRC4 JADE3 CDC25A DPYSL4 MPPED2 ZNF711 ABAT NKAIN1 PODXL2 TTC3 PPM1E OLIG2 HMGB3 TOPBP1 FLRT1 DNM3 TMEM35A C1QL1 STMN1 TMCC1 YPEL1 CDK5R1 HDAC2 EPHB1 ZEB2 DPP6 ERBB3 ZFP69B ZC4H2 PHLPP1 SOX11 EPB41 CHD7 SCN3A SEZ6L TMSB15A NOL4 DBN1 DUSP26 ASCL1 PCDH11Y FGF9 FHOD3 CXXC4 MAP2 SORCS3 CBX1 STMN4 CLASP2 RALGPS2 E2F3 CILK1 RAD21 ZNF510 ZNF248 BCOR ALCAM FAM110B DCX KIF21B PPM1D ATAD5 VAX2 SRGAP3 HOXD3 PURG TTYH1 PAFAH1B3 NLGN3 AMOTL2 VEZF1 ARHGAP33 ARHGEF9 JPT1 MATR3 LRP6 MYB ZNF286A RBPJ GRIA2 CA10 SOX4 GPM6A WASF1 NRXN2 BEX1 PAK3 PCDH11X RNFT2 SCG3 RAB33A ZNF184 PFN2 GRID2 DGKI GABRA3 DCAF7 MAST1 NCAM1 REXO5 IL1RAPL1 FXYD6 SOX2 NR0B1 CRMP1 GNG4 INAVA CRB1 ACTR1A MLLT11 RALGPS1 GSTA4 KAT7 CELF3 REEP1 TOX3 CNTN1 SOX10 ADGRB3 TSPAN3
Column: 13073_2023_1207_MOESM2_ESM.xlsx-Verhaak_et_al-VERHAAK_GLIOBLASTOMA_PRONEURAL

Genes (216): ITGA4 LAMB1 BNC2 PLK3 COL5A1 AMPD3 LGALS3 CEBPB CASP1 ANXA2 CNN2 SYPL1 CCR5 MYOF TNFRSF11A PHF11 BATF LILRB2 BLVRB SIGLEC9 ANXA4 FPR3 TYMP ALOX5 MFSD1 STAT6 TGFBI CASP4 GNA15 NCF2 TNFAIP3 TES TNFRSF1A EMP3 PLBD1 CTSZ DSE HEXB LILRB3 IL4R CDCP1 SWAP70 LOX CYTIP IGFBP6 TIMP1 LCP1 CYBRD1 FHOD1 WIPF1 PDPN UAP1 VAMP5 PTPN22 SERPINE1 IFI30 RBM47 LRRFIP1 MCUB COLGALT1 RABGAP1L CAVIN1 DAB2 RHOG LTBP2 LY96 ENG SEC24D IL15RA MAN1A1 ITGA5 SIGLEC7 NPC2 DSC2 CYTH4 COL1A1 MS4A4A RUNX2 NOD2 STXBP2 TMBIM1 TLR4 LGALS1 SERPINA1 CTSB SP100 CTSC CPQ CLEC2B GCNT1 DOK3 PLS3 ACSL1 WWTR1 CLIC1 DRAM1 PLA2G15 TRPM2 NCF4 SFT2D2 THEMIS2 DCBLD2 FOLR2 EFEMP2 TGFBR2 LHFPL2 NRP1 PLAU SLAMF8 RBKS IQGAP1 PTPN6 SHC1 P4HA2 CAST COL1A2 CLCF1 ARPC1B FCGR2B ELF4 LTBP1 YAP1 ASL PYGL TRIM22 ZNF217 PTPRC STAB1 LY75 ITGAM FCGR2A FES COPZ2 MVP THBS1 ACP3 S100A4 KYNU CASP8 CRYBG1 SLC16A3 C5AR1 TRIM38 HEXA LAIR1 C1orf54 SLC11A1 MAFB MRC2 TNFRSF1B RRAS THBD TEC ST14 CHI3L1 SQOR HK3 IL1R1 RAB27A ARSJ MSR1 RAC2 TNFAIP8 EHD2 BDKRB2 SH2B3 SYNGR2 PROCR PIGP S100A11 LAPTM5 RAB32 FURIN MYO1F SCPEP1 CD2AP COL8A2 MYH9 SLC10A3 HFE CD14 MAN2B1 ADAM12 TRADD ARHGAP29 ICAM3 RELB LCP2 POLD4 RBMS1 SRPX2 MGAT1 TGOLN2 GRN FNDC3B VDR TCIRG1 FHL2 UCP2 MGST2 CD4 FXYD5 RAB11FIP1 CASP5 ITGB2 CSTA S100A13 ALDH3B1 SAT1 TLR2 MAN2A1 ANXA1 MAPK13 FMNL1 PTGER4 PLAUR
Column: 13073_2023_1207_MOESM2_ESM.xlsx-Verhaak_et_al-VERHAAK_GLIOBLASTOMA_MESENCHYMAL

Genes (50): PTPRJ TGFBR2 PARVG FN1 COLGALT1 MAN2B1 FURIN SUSD6 MYO1F THEMIS2 SIGLEC7 TBC1D22A GRN APLP2 CTSB ELL IL10RA LTBP2 TNFAIP3 MYH9 GAA DAB2 THBD RHOG TNFRSF1B TCIRG1 MVP MAPKAPK2 FES PLXND1 ITGA5 WIPF1 NRP1 RIN3 S100A11 LHFPL2 ADAM12 P4HB FLII PLAUR IL4R COL5A1 MGAT1 FOSL2 C5AR1 DOK3 FERMT3 IL13RA1 METRNL HCLS1
Column: 13073_2023_1207_MOESM2_ESM.xlsx-Richards_et_al_Garofano_et_al-Garofano_GPM

Genes (44): C19orf53 NDUFA7 MRPS15 RPL27 NDUFB1 PRAP1 DPM3 TMEM256 MPZL3 ATP5MF LCN15 CCL16 COX5B MICOS13 TMPRSS6 ALKBH7 MED31 AQP10 PRSS22 NFU1 SNRPG ACYP2 NDUFA2 MRPL54 SLC12A3 MORN2 MRPL34 PRADC1 UQCRQ ROMO1 CRB3 UQCR11 PFDN5 COXFA4 SELENOW TIMM8B COX7B MED28 UBL5 CIB3 COX6A1 EEF1AKMT1 ZNHIT1 NDUFB7
Column: 13073_2023_1207_MOESM2_ESM.xlsx-Richards_et_al_Garofano_et_al-Garofano_MTC

Genes (360): OLFM1 RUVBL1 GDF3 IGF2BP3 NOP56 SNRPN G3BP1 CHEK1 NLN CRMP1 SSB AKIRIN1 HSPA4 MSH2 CCNA2 PUS7 GPC4 PRMT3 BUB1B SLC16A1 NFE2L3 CTSC PAICS TCF7L1 ESF1 PRKX POLE2 ZNF770 DNA2 EGLN3 RNF138 HESX1 MCM10 PRDM14 PRKD3 VSNL1 LRIG1 C1QBP MCM6 MFGE8 ILF3 MIS18A BMPR1A RAD51AP1 SLC29A1 SFRP2 GAL FRAT2 HMMR SCNN1A SOX2 NASP CDC20 NOP16 GAD1 G3BP2 FOXD3 PRPS1 SIRT1 CNTNAP2 ZNF398 ROBO1 TFAM DNMT3A TNPO3 RBBP8 FGF2 CHEK2 GNPTAB RPS24 TMEFF1 CHAF1A MTF2 PLAAT3 MIS18BP1 NUDT1 MTHFD2 FUBP1 ORC1 KPNA2 TTLL12 LEFTY1 NODAL TERF1 RARRES2 GPR19 PMAIP1 NPM3 EXOSC9 MED14 SALL1 PODXL SALL4 PIK3CB NLGN4X MSH6 CCAR1 NDUFAF4 DEK RAB3B CNMD FZD5 PDK1 IDO1 LCK AASS WDHD1 ITPR3 CBS NCAPH GABRA5 DDX21 ESRP1 MAN2A1 ZIC2 USO1 BRIX1 ZNF267 DNAJB6 CASP3 PTPRZ1 PIPOX PROM1 NANOG FGF13 USP44 MCM5 TUBB2B PYCR2 CDCA5 KIFC2 MAT2A ETV1 IFITM1 CBX5 MCM7 KLKB1 CER1 HNRNPAB AZIN1 GLDC PSIP1 BUB1 ADD2 ACTC1 GJA1 PPP2R2B SERBP1 MAL2 LIN28A CD24 TRIM24 BIRC5 RFC4 DCLK1 CRABP1 POU5F1 ADAM23 NOC3L SALL2 KLHL7 KRT8 PUS1 CDK1 KIF2C COBL HAS3 RCC2 CYP26A1 MRS2 RRM2 KAT7 RAD54B BRWD1 CKMT1A PCDH1 PNISR RRP15 LSR PNN CRABP2 PAK1 NOL11 PPP2R1B HMGA1 CRIPTO USP9X MDN1 POLR3G CACHD1 OAZ2 ZNF589 TUBB4B GPRC5B FANCL TNNT1 UNG NOLC1 SLC13A3 NUDT15 GART SEPHS1 CSE1L PIMREG RAP1GAP2 FXR1 LGR4 HELLS PITPNC1 HOMER1 SLC7A3 CAMKV HMGB3 RRAS2 MCM4 CDT1 FZD7 NFYB PRIM2 UTF1 PRPF40A EPHA1 ZIC3 KIF4A FEN1 LARP7 MAP7 HPS3 ACTN3 AMD1 SORL1 WDR12 DHFR SINHCAF ARL5B NTS NMU IGF2BP2 MTA3 SRA1 FABP5 PTTG1 ACTA1 DBNDD1 SCGB3A2 DSCC1 CEBPZ NUP107 TMEM177 COCH ETV4 MAD2L2 GABRB3 TMX1 DPPA4 SLC38A1 PASK GNL3 CCNB1 SRSF1 NCAPG2 MCM2 PIM2 FGFR1 SFRP1 FOXO1 DDX18 PARP1 PPM1B BOP1 PRIM1 NTHL1 CAPRIN2 RABGAP1L OIP5 CXADR GPR176 MGST1 BCL2L12 NPM1 GMNN KCNS3 DLGAP5 SPRY4 VRTN CDC25A PTPN2 DNMT3B NUP37 MAK16 ZNF195 HSPD1 EPB41L4B CYP2S1 LRRN1 GINS4 LRP8 UGP2 RCC1L DLG3 SLC39A10 L1TD1 SNRPA PFAS TMPO ZSCAN10 NAA15 DIAPH2 JARID2 DIDO1 TEAD4 TRIM22 EPRS1 TENT5B ATP1A2 SYNGR3 AEN MCM3 DSG2 NUDT21 TIA1 CHST7 MTHFD1 ADA2 M6PR SMS AP1M2 ELOVL6 ERBB2 DMKN CLDN6 SLC6A8 KIF5C ALPL PDCD2 HSPA8 PLCB3 ERCC6L GPM6B AURKB LYPLA1 EPCAM PAK1IP1 MICB BUB3 SPC25 FKBP5 EXOSC5 MYO19 AUTS2 GINS2 SEMA6A ECT2 RFC3 ST6GAL1 SRSF7 ABCE1 CDC6 LGALS8 ANGEL2
Column: 13073_2023_1207_MOESM2_ESM.xlsx-Stemness_Gene-signatures-Benporath_ES1

Genes (40): DTYMK ZIC3 NANOG CRIPTO DNMT3A ERCC6L PWP2 EPHX3 DSCC1 TXLNG DBNDD1 PRKD3 GDF3 RBM4 GOLGA7 L1TD1 ORC2 CDC25A MYBL2 RRP9 ETV4 CLDN6 POU5F1 CYP26A1 VRTN SLC5A6 CHEK2 AEN LIN28A GPR19 ORC1 HESX1 HELLS EPHA1 GJC1 WSCD1 MCM10 PRDM14 LPAR4 NCAPH
Column: 13073_2023_1207_MOESM2_ESM.xlsx-Stemness_Gene-signatures-Benporath_ES2

Genes (87): GAL RSL24D1 IMPDH2 GNL3 SFRP2 TPX2 PSIP1 HDAC2 TUBB6 SSB SET SEMA6A RPLP0 HNRNPAB DSG2 SERPINH1 MTHFD2 MTHFD1 CCT8 NANOG PSMA3 PPAT RPL4 GJA1 HSPA4 CACHD1 KRT18 RPL6 SRSF7 PSMA2 NASP MGST1 CCNB1 GDF3 CDK1 LDHB DNTTIP1 TK1 LIN28A AURKB SEPHS1 LRRN1 NPM1 PTTG1 CALU ACTC1 CCNC SMS SNRPF PODXL KIF4A HMGB2 IDH1 GSX1 ZNF43 NME2 ZNF117 LEFTY1 HMGA1 KRT8 CRABP2 CRIPTO CYP26A1 BRIX1 DTL EIF4A1 RPL7 EPRS1 IFITM1 TUBB TNNT1 PITX2 CRABP1 ZNF257 ARL5B DDX21 POU5F1 SACK1D FABP5 RPS24 RPL24 MAD2L2 ELOVL6 KPNA2 SLC16A1 RCC2 IGF2BP2
Column: 13073_2023_1207_MOESM2_ESM.xlsx-Stemness_Gene-signatures-Bhattacharya_hESC

Genes (71): SCNN1A COBL CRKL GPM6B DAPK1 GCH1 H3-3A CLN5 SEMG1 HEY2 NUP210 PPM1E MYCN SALL2 MBD2 PHC1 CCNB1IP1 LEFTY2 OVOL2 TRIM24 GLDC TERF1 TXNRD1 FKBP1B HFE RND2 PODXL RNF44 DNMT3B CXADR NANOG FRAT2 POU5F1 ATP6V1D ACAA2 RXYLT1 RNMT AMT JARID2 AP1M2 PELI1 LCK HSD17B4 CYP26A1 RAB25 TUBB2B SMPDL3B ARFGEF1 RABGAP1L LPP MSH6 UGT8 PSIP1 PIPOX BMPR1A MAP7 TNNI3 DCP2 CRABP1 CDO1 ALDH3B1 SOX2 KIF5C CRIM1 AASS CNTNAP2 SEPHS1 PPP1R16B PRNP FGFR2 CRIPTO
Column: 13073_2023_1207_MOESM2_ESM.xlsx-Stemness_Gene-signatures-Shats_iPSC

Genes (80): KIF4A CENPF ECT2 KIF20A CDKN3 MCM4 IGFBP4 RCC1 CDC7 OIP5 MSH2 UBE2C ZWINT KIF2C RAD51 ISG20L2 BUB1B MTIF2 CKS1B HMGB2 PAICS BUB1 CKS2 CDC20 TPX2 ESPL1 CST3 CCNB2 ASPM CENPA CIRBP TTC13 SKP2 PBK FOXM1 CEP55 MCM6 STMN1 FBXO5 PTTG1 RRM2 FEN1 PUS7 RACGAP1 DTL KIF11 BIRC5 UCK2 MCAM SMC4 NCAPG KIF14 TOP2A SPTAN1 ATAD2 NEK2 TALDO1 IL6ST NCAPH MAD2L1 PCLAF TTK CCNB1 KIF23 LAMB2 NUSAP1 KIF15 GTPBP4 DBF4 RAD51AP1 GPSM2 CCNA2 HMMR SNRPA1 PDSS1 TRIP13 MELK PRC1 RFC4 SMC2
Column: 13073_2023_1207_MOESM2_ESM.xlsx-Stemness_Gene-signatures-Shats_Consensus

Genes (360): ANKRD49 CYLD CNOT8 EXOSC5 DHX38 FHIT COG7 FRAT2 GNAI1 H2AJ DPAGT1 ADD3 GRPEL2 DCX CALB1 CBX3 HIGD2A ATP5IF1 GTPBP1 RETREG3 GSTCD B3GALT4 FBXW11 CDK14 HECTD2 BSCL2 DPYSL2 GXYLT1 CDH2 RUMY2 DHDDS COL7A1 HEY2 H2AZ1 ATP6V1A YJU2 GNG10 APOA2 CDC42EP4 C20orf96 FBLN1 MINDY2 MAPDA GOLGA4 APLP2 CASP9 ASCC2 ACTR1B DCAF13 CS CDC14B DDX39A ADAR GPC4 CKS2 CEBPZ GGA1 CLIC1 DDX23 CCDC93 AP2A1 CYB5B BCLAF1 PSME3IP1 ARMC6 CNBP HCFC1R1 HAS2 COTL1 FKBP1B CNN2 FEM1A BCKDHA SHLD2 ERCC1 GRHL2 CDC16 FAT1 CLIC4 GLA FZD8 CAND1 DLGAP5 CLDN6 AQP2 CCDC12 COMMD3 CHD2 AK3 BCL9L EPHA1 DRAM2 ATAD2 GLIPR2 CA2 FGF2 ABHD11 C1orf54 ACTR1A GBF1 ABCB7 CACHD1 ABHD2 GALK2 HESX1 CLMP APOB DIDO1 H2BC5 CCN2 BMP7 DDX17 EXD2 CITED2 GRIPAP1 ADO DHRS3 DNAJB14 FZD7 CDYL DNAJC2 BCAT1 CRYZ GANC ALG9 BUB3 ARMCX1 ATF4 ELL2 CETN3 CIAO2A BCL9 AVL9 DARS2 CDK6 EIF4ENIF1 CCT7 BAMBI HEXIM2 DPPA4 GJA1 ASXL1 CDC7 CBX5 CAPZA2 ANP32A APEX2 GATA6 EXOC4 E2F3 DCTN5 SLC49A4 ANKRD1 BUB1B ARF4 ALKBH1 CEP20 APOM GPC6 ENPP2 H2AX FDPS AKIRIN2 EEF1E1 ARF3 FAM124A AASDH DDX49 DPYSL3 CYP2S1 CSNK1E DNAJC16 DTNA GTPBP3 COX6A1 C12orf60 DPCD FBXL14 ATP11C DYM FZD10 EHD4 FEZ1 COPE CXADR ERH EIF4B DNAAF9 GSTT2 FXR1 CDH1 COMMD7 GDF3 FAM131B CFAP298 EXPH5 ATP5PB CALM2 CDK17 FZD2 CACNA1A CAV1 BLCAP EEF2 GOLIM4 ARHGAP1 DUSP6 ATG13 GNPTAB HELLS DUSP12 ALCAM EHBP1 CFAP68 EOMES H4C3 FUS DKK1 DNAJC8 AMOTL1 GSK3A DCLRE1C DDX41 COL4A6 FGFR1 ARIH1 CDS2 ENTPD1 CEPT1 EIF4G2 ACO2 EIF2AK3 FGFR2 DDX5 CARS2 CDC123 FANCF BAG6 GTF2H2 DHCR7 AURKA GART AKIRIN1 GPR108 FOXO1 GDE1 GPN1 ATG4C DNM2 CA4 ARID5B ATP6V1G1 EPS15L1 AP1S2 CNTNAP3 FBXO31 CYP1B1 COA8 FANCL BAG5 ERBB2 CDK16 CHCHD5 CSTF3 GSPT2 DNAJC9 ANO8 ANP32B CHST4 ASAH1 DCUN1D5 DCAF11 ALKBH7 CALD1 CACNA2D1 ETNK1 BRK1 AXIN2 DMXL1 ARID1B HAPSTR1 ASB1 CDK1 DDX18 GTF3C4 COL12A1 EGLN3 APH1A ACAT2 F11R ABCF2 DSCC1 FXYD5 FAM20C CCT6B AP3B1 ACSL4 FOXN3 EXOSC9 CYP2R1 B2M FOXO3 C1orf21 DTX2 CEP95 DPM1 GAS2L1 COL4A5 GATAD1 GLG1 ACADM ANKMY2 FANCA EPM2AIP1 AMIGO2 CCN1 ACOT8 CSTF1 AK4 FERMT1 GLUD1 FEM1C B4GALT6 GNA13 CLN3 ACTMAP BNIP1 CDC45 DCAKD GTF2E1 DVL2 CISD1 ANGPT1 DDX20 GYPC CFL1 EIF3F CELF2 ARHGAP11A BZW2 FOXJ2 EIF3D CPT1A FARSA HBP1 HHEX EXTL2 CALR BMP2 ANXA1 CNN3 CER1 CABLES1 GNG12 AP1G1 EIF2A DDA1 GORASP2 AHSA1 ENSA
Column: 13073_2023_1207_MOESM2_ESM.xlsx-Stemness_Gene-signatures-Benporath_Nanog

Genes (359): AMOTL1 ARHGAP1 HBP1 AKIRIN1 FAM168A DNAJC16 TRIR GBF1 HSP90AB1 ACIN1 KCNN2 FBXW11 GDAP1 AASDH GJA1 ANP32A ATAD2 CDC42BPA IWS1 CASP9 KIF15 CDYL FANCC EIF4G2 AP3B1 DIDO1 FAM76B ACOX1 GGA1 MOBP FEZ1 C14orf119 FAM124A CEP89 ABHD11 BCKDHA HDAC9 FGF2 EOMES H2BC21 AKIRIN2 HMG20A IDH3G CER1 CA4 ANKHD1 IFI16 C20orf96 DHRS3 OGA CLIC4 HEXIM2 EIF3F MAGED2 MLH1 HSD17B12 HMBOX1 CAPZA2 MAP3K11 MSC LAMTOR2 CACHD1 GNG10 FICD AP2A1 MDC1 HELLS DDX21 ABCB7 BCLAF1 ABCF2 FXYD5 CABLES1 HNRNPA1 KLF5 LEFTY1 CISD1 MORF4L1 FOXN3 CDC14B DDX39A FIP1L1 LEFTY2 C12orf60 BCAT1 HMOX1 FZD1 CDK17 KIAA0319L KCNMB4 ARID1B DPP3 E2F3 KPNA3 BCL9 PRORP ARRDC3 KDR H4C3 ELAVL2 DDA1 MPND ACTR1A ADAR FOXJ2 HSP90B1 CTH MRPS23 DTNA MSL3 ECPAS G3BP1 H2AJ CIAO2A EGR3 ILF3 MINDY2 CNOT8 COPS7A COMMD7 GGPS1 C1orf54 CREB3L4 H2AC25 FEM1A GNPTAB DSCC1 LSG1 MAN2C1 HNRNPK FARSA ALDH7A1 MRPS11 CYB5R2 ABLIM1 GRID2 JARID2 LRP2 BUB1B B4GALT6 MTSS1 MED25 CCDC93 GSK3B DPYSL2 MYNN IK LRFN3 ENSA FZD2 ATF3 DUSP12 GET3 JPT1 CCND1 ANO8 ARFGEF1 ARF4 MRPS31 CLP1 HHEX H2AX CCN1 DIAPH3 HUWE1 ING4 KANK1 CDC7 CA2 HECTD2 CACNA1A ARIH1 EXOC5 FTL CPT1A LARP7 ACOT8 CCN2 ARMC6 KAT6A MAP3K12 MKKS BTG1 DGLUCY CDK16 HESX1 CDH2 BMP2 LSM4 COL12A1 LSM3 FUS CDC45 BMP7 JUP ATP6V1G1 IER5L DPPA4 RETREG3 COPB1 MORF4L2 CDK12 FBXL19 KIF20B BDH2 CDK1 HAS2 MAST1 GNA13 AUH AQP2 GSK3A MRPL47 ARID4B ANP32B LYPD1 ARL4D CEP95 ALCAM ATF4 CALR FGFR2 LINGO1 FBXL14 AK3 ID1 INHBA DCAKD ETHE1 ABTB2 EPHA1 DPYSL3 CRIM1 MAT2B SINHCAF CSNK1E FANCF KNTC1 BTF3L4 ENPP2 MRPL43 GRHL2 CETN3 B3GALT4 BAMBI CBY1 YJU2 FZD3 ADD3 LRAT DKK1 LAMA4 FOXP1 HDAC2 CFL1 CEP41 CDK6 FGFR1 DHDDS GRK6 CDK14 ARF3 CLN3 LHPP FBXO11 KIF11 KIF26A MUS81 FBXO16 ACTMAP CACNA2D1 HIF1AN DUSP6 DPAGT1 AKT1S1 MOSPD3 EAPP LRRN1 MTM1 APEX1 GXYLT1 FZD7 EGLN3 CALM2 CAPRIN1 ANKRD1 MAPRE2 BUB3 EPM2AIP1 ERBB2 KDM3A CDH3 MRPS18B FRAT2 EEF2 IGFBP2 EXPH5 MCTS1 APP MED17 C1orf21 HNRNPC ARHGAP11A MRPL15 C1orf174 DARS2 IGF2BP3 ARID5B H2AC18 EXOSC5 GTPBP3 LOXL2 HNRNPA2B1 KIF2C ACO2 IRX2 GSPT2 KIAA1143 ILF2 HEPH ICMT APH1A INO80C KLHL5 AVEN COMMD3 DNAAF9 FZD10 HNRNPL MRPS27 MED12 ALPL DCAF11 TSLIG3A MTF2 CBX3 CXCL5 DDX17 GNAI1 GADD45G INO80D CBX5 DNM2 LASP1 MEX3C HLTF DNAJC2 ATP5PB FOXO1 DVL2 DDX5 HSPA13 DHX38 GPC6 MLLT10 ERRFI1 HNRNPUL1 H3-3B EXOSC9
Column: 13073_2023_1207_MOESM2_ESM.xlsx-Stemness_Gene-signatures-Benporath_Sox2

Genes (323): TBC1D17 MRPL17 DDX31 DDB1 SLC16A1 SNX5 NDOR1 RAB34 SUMF1 AGPAT5 RPL28 TRIP13 STC2 FNBP4 RPL37 PNN BLM EPRS1 LRSAM1 TRNT1 DDX17 EIF4A2 PPID NUCLEOLIN CHCHD1 DLST ALAD SNRPE CCT4 CCNI DTL GNPAT LSM2 HMMR SLC5A5 DPH3 AMH POLH MSH4 MRPL12 LUC7L ELP1 ATP5MC2 ADH5 EEF2 MCM4 AAAS MMP14 CSTF1 MUS81 RPL35A MRPL50 PMF1 NOLC1 MRPS30 EEF1B2 RBKS CDK4 CFL1 COX8A ESPL1 RRM2 RAF1 MAT2B IARS1 POGLUT2 SNRPA1 HSPD1 NFE2L1 RPLP2 IPMK AASDHPPT PRDX1 MAN1B1 TCEA1 GMFB SESN2 RPS24 RPS25 LMLN ST13 RAD1 MCM5 CLPP PIGW STX12 PRPF19 ADSL SF3A1 MTHFD1L PPAN SLBP LRRC40 CCT7 RPS27A SLC7A6 ANKRD10 BIRC2 COG4 RAD50 DNAJC8 RPL14 HMGA1 PCBP1 NUP50 LDHA HSPE1 TUBA3C AKT1S1 HELLS CBX5 UBQLN4 MIS12 AHI1 NDUFS1 RPS19 TIAL1 TAF12 PLOD3 MRPL18 CCT8 DDX5 DARS1 CNOT4 FCHSD2 POLR3B GNAS RPL3 KBTBD3 TACC3 UNG UBE2I ANP32B NMD3 CLNS1A SLC25A10 MCM6 TRAPPC4 ARFRP1 GTF3C4 SOD1 PAICS RPS3 DNAJB4 RANBP2 SPHK2 ARV1 XRN2 ATP5F1E LNPEP CDT1 GTF2IRD2B ATP6V1F CACYBP NFKBIL1 AMD1 RPS11 CRAT ELK4 GMPS RPL32 INCENP ATF7 CCT3 WEE1 SMARCAD1 MTHFD1 ATP5IF1 CBX3 TOMM20 SUZ12 PRKAB1 SLC6A9 MYO1G BABAM2 MMAA SAMD10 XPO5 PNPLA2 ATF4 KIF20A G3BP1 MRPS28 SF3B3 EIF5A MRPS12 EBNA1BP2 SF3A2 KCNK5 KIFC1 EWSR1 ERH CANX DYNC2I2 CETN3 PFN1 SS18 BCLAF1 RPS13 PSME3 SCAMP4 ADPGK TIMM9 MUTYH RCC1 PRPF38B RANBP1 JUNB RDH10 NDUFS6 OSGEP NACA THRAP3 SLC9A8 EEF1A1 SP1 CSNK2A1 FASTKD4 IFRD1 CNIH4 SARS2 NEK8 SLC33A1 PASK PLEKHJ1 DDX54 RGS14 CCND1 ZGPAT PLA2G6 TARBP2 JMJD6 CSDE1 KIN ZMYND12 ATAD3A EXOSC1 RPL7 DERL2 RPLP1 COX5A SLC3A2 RPS27L DBR1 BIVM TAF15 ZFP36L2 TM9SF4 TNPO3 HSD17B12 RNMT AURKB SEH1L S100A13 KCTD9 LMAN2 RNF41 MAF1 PPP1R7 HSPA14 KLF16 FUBP1 IMP4 B3GNT7 PRKDC MRPL36 NPM1 RPL23A TOPORS GDF9 EIF2S2 PPP1R15B ABCE1 TOE1 ZCCHC7 NVL TRAPPC6B PSAT1 NFYC NUTF2 HDLBP BRD8 SUPV3L1 PLK4 ENO3 ILF3 RPS14 ATAD2 POP7 ZBTB37 RRS1 RPL23 LAPTM4A VPS16 ARMC8 MRPL49 RNF4 TNFAIP1 SNRPA PTBP1 ATP5F1C NDUFA13 RAB25 FN1 DHX9 ZNHIT1 MAP3K12 NME1 ANAPC10 RPS12 DBT TCP1 TRIM8 ZDHHC16 RLBP1 PPCS ZNHIT2 SOS1 IPO7 ABCB8 RPL18 ATIC ADHFE1
Column: 13073_2023_1207_MOESM2_ESM.xlsx-Stemness_Gene-signatures-Kim_Myc

Genes (49): RANBP1 CDK6 SLC41A1 KANK1 ADCY3 IKBIP ADISSP LGR6 GMPS NOL9 ACSL4 TMEM201 SLCO3A1 HELLS DDX46 DNMT1 PTPN14 SAMD5 FGD1 NKRF DSE CDCA7 PRNP SLC16A7 USP31 PFKM CCNB1IP1 NOTCH4 FBL TMEM237 FAM216A VSNL1 AKR1B1 POGLUT2 NAP1L1 TCOF1 PTTG1 SUPT16H CACHD1 GPX7 PKD2 ARHGAP25 RCC2 PLTP NASP ILF3 NUP107 FCHSD2 JAM3
Column: 13073_2023_1207_MOESM2_ESM.xlsx-Stemness_Gene-signatures-Smith_Human_Epithelial_ASC

Genes (176): XRCC5 CTSS NDC80 CCL26 DIAPH3 PAICS MCM4 PILRB ALX1 RIOK2 ACTRT3 HESX1 APLP1 HDAC2 ICMT IL10RA SEC11A UGGT2 CENPH HAT1 NMNAT2 HLA-DMB ERCC2 AUNIP FGF2 UTP6 RPF2 TSHZ2 TET1 UBE2K ARRB2 HLA-DRB5 HTR7 GPR176 SAT1 ABCG1 RAD1 RTRAF GIMAP5 IPO5 CENPE ARMC9 CCDC90B MYCN HAUS6 SMIM20 TRNT1 GDF3 XPOT MSH6 TBCE HAS2 BOD1 SNX8 MCM6 FZD2 ARMCX2 PDE4C MTHFD2 RAB3B ADH5 DTD1 TM2D2 PTPRC PLAA ARHGDIB MMADHC ZBTB20 TARDBP RARS1 CDH6 NPR3 RARS2 SNRPD3 MED20 CDC25A EIF2AK4 INHBE SMARCC2 ASCC3 DHX15 CCNG1 DLGAP5 MXI1 H4C3 DCUN1D5 KIF7 ATP11C CHEK2 GIMAP8 GIMAP6 KIF23 RCSD1 ORC1 MSH2 SAMM50 CPSF3 IARS1 MLLT6 SLC24A1 CDC123 SIRAL1 HDX BUB1B KIF11 POGLUT2 HMGA2 PUM3 PLRG1 DDX1 MRPL3 SLC25A3 MTHFD1L C14orf119 NREP SKP2 EIF2B3 TRIM24 TRPC4 FYB1 MS4A7 ROR1 BBS9 KIF20A TMEM273 HLA-DPA1 CD53 RSAD2 PECAM1 BCKDHB PRIM1 TBC1D16 CCNA2 UBXN2A GIMAP7 PFAS AFTPH BCAT1 GBE1 MCM10 HLA-DQA1 CTSH DACT1 GNL2 DIMT1 CENPI CCNB1 RRAS2 IGF2BP1 DPH3 NUSAP1 PDHB CCR1 POLE2 SOHLH2 TEX10 DEPDC1B CMBL GPX8 GIMAP1 ZKSCAN7 DNMT3B MTREX XXYLT1 RGCC FST FANCB OSTC BMPR1A TNFSF10 LIN28B HAUS1 MIS18A SPDL1 JUNB KMT2C
Column: 13073_2023_1207_MOESM2_ESM.xlsx-Stemness_Gene-signatures-Palmer_SC

Genes (107): IPO5 NREP APLP1 UTP6 ALX1 SNX8 ASCC3 ADH5 GNL2 MSH6 SOHLH2 HAS2 ATP11C PDHB RAB3B RTRAF DDX1 ARMC9 XRCC5 RPF2 BOD1 ORC1 GPX8 GDF3 MMADHC CCL26 ACTRT3 MRPL3 ROR1 DACT1 TBCE ARMCX2 CDH6 NMNAT2 LIN28B CENPI GPR176 GBE1 DHX15 MTHFD2 EIF2B3 PFAS HESX1 SEC11A BMPR1A DTD1 DLGAP5 TEX10 SNRPD3 HMGA2 TET1 IGF2BP1 HTR7 TRNT1 MIS18A TBC1D16 EIF2AK4 MTHFD1L HAT1 KIF7 DNMT3B RRAS2 FGF2 DIMT1 SIRAL1 RIOK2 C14orf119 MED20 FZD2 HDX SAMM50 XXYLT1 IARS1 RARS2 SLC24A1 MTREX KIF20A DPH3 BCKDHB DCUN1D5 INHBE CPSF3 TRIM24 XPOT ICMT FANCB PLRG1 HAUS1 DIAPH3 BBS9 RARS1 UBE2K ERCC2 UGGT2 PLAA PAICS MYCN TM2D2 SLC25A3 FST OSTC CENPH CDC123 HAUS6 RAD1 HDAC2 TRPC4
Column: 13073_2023_1207_MOESM2_ESM.xlsx-Stemness_Gene-signatures-Miranda_et_al_cancer_stemness

Genes (248): KLF2 SGK1 ITGA5 SAT1 MUC17 RASAL3 NEDD4 GOLGA4 TIPE3 BCL3 NMUR1 BIRC3 FES MGLL TUBB2A FCGBP FURIN MFSD1 PNRC1 PHLDA2 B2M ITPRIP SOCS3 CTSS MEIS2 NEXN IRAK2 SEC24D RBFOX3 PRDM1 TNFAIP8 TGM4 RGS10 ST14 MAN2B1 SCARA3 NINJ1 UCP2 NEK1 XKR3 MAPK13 CYTIP SLFN5 NR4A1 NFKB2 SIK1 PLAUR S100A11 DUSP2 ETS2 TRPM2 ALPK2 MEP1A EGR3 CMKLR1 HCK ENPP5 PTPN14 SPHK1 METRNL MAN1A1 MIMS2 KDM6B FOSL1 PIGR SULF1 PLEK SWAP70 LIF IL18 SP100 ABL2 HBEGF IL1R2 DAB2 PTGS2 SERPINB9 MAFF TEC IL6 B4GALT5 CSF2RB SERPINB1 LTBP2 NR4A3 EGR2 RNASET2 DSC2 KLF4 S100A4 MMP19 AKAP9 PTAFR ATF3 NFKBIE GNA14 SERPINE1 IKZF3 DRAM1 SELPLG GADD45B RAB20 LITAF MAN2A1 NLRP3 CCR7 KLF6 DUSP1 NFKBIA SH3TC1 CAPG IL1RN PTGER4 TBC1D22A RIN3 PANX1 PLA2G15 C5AR1 B4GALT1 MARCO CYBB CSF3 CSF2 CMTM7 CYBA ALOX5AP DENND3 LCP1 TMSB4X POLR2L SORBS2 PPP1R15A SNTB2 NR4A2 PYGL RIPK2 CD83 ICAM1 ARHGDIB TNFAIP2 PMM2 EPSTI1 G0S2 MSR1 ICOSLG GNA15 CYTH4 OLR1 TMSB10 RYR2 CD68 RGS1 MMP25 RNF19B NDST3 MAP2K3 NCF2 TBXAS1 REL MAP3K8 IL1A PLS1 CD180 GFPT1 CD14 FMNL1 NDNF SIGLEC9 IER2 CCRL2 CD40 NOD2 NDP LRRFIP1 TLR1 CCL22 CCL4 IFITM2 CXCL9 NFKB1 SMAD3 BNC2 IL10RA SLC16A3 FOSL2 CD44 BTG3 CCL20 CCNL1 FBLN1 GPR132 PIK3R5 PTPRQ PDE4B ALDH3B1 PLBD1 OSMR CDKN1A CCL2 ITGA9 FCGR2A ZFP36 DUSP5 SLC7A7 PER1 CXCL3 CTSB LHFPL2 ATP8B4 ITGB6 ICAM4 ID2 ABI3BP OSM IL4R DUSP4 ALOX5 TLR2 GYPC CTSC PICK1 ABTB3 COL8A2 IL31RA SPSB1 IL10 PDLIM5 TOR4A CXCL2 AXL OLFML3 SLC31A2 DMD ENAM RILPL2 SLC2A5 PCSK5 CHIC1 EREG IL1B TMTC3 SCARF1 C1orf54 DNAJB4 STX11 RELN EBI3 TRIB1
Column: 13073_2023_1207_MOESM12_ESM.xlsx-IVY_dataset-Unnamed_0
Caption: pseudopalisading cells (PAN) and perinectoritc zone (PNZ) (Additional file 1: Fig. S10A) (Additional file **12**)  Additional file 12: Table S11. IVY-Glioblastoma samples with representative 5ALA+ signature expressions

Genes (6): REL NFKBIA KLF4 FOSL2 EGR2 NFKB1
Column: 13073_2023_1207_MOESM8_ESM.xlsx-TF_FCs-TF
Caption: association significance (p-value < 0.05). Subsequently, a TF-target gene network was constructed (Additional file **8**)  Additional file 8: Table S7. TF-target gene interaction

Genes (13): RIN3 FES DAB2 ITGA5 METRNL IL4R LHFPL2 LTBP2 FURIN MAN2B1 CTSB IL10RA TBC1D22A
Column: 13073_2023_1207_MOESM6_ESM.xlsx-GPM-Genes
Caption: two metabolic states—MTC and GPM (Garofano et al.) [9] by performing GSEA (Additional file **6**)  Additional file 6: Table S5. Cellular and metabolic gene-set GSEA and leading gene-edge gene list

Genes (135): EREG ARHGDIB SERPINE1 SLFN5 TOR4A NFKB2 ITPRIP GYPC KLF2 AKAP9 OSM SPHK1 IL1RN TMTC3 CAPG ETS2 FOSL1 SLC7A7 HBEGF IL1R2 RNASET2 PTGS2 ALOX5AP PIGR CTSS ITGA9 C5AR1 IL1B STX11 NEDD4 FCGBP GADD45B MMP19 PMM2 ALPK2 SLC16A3 FMNL1 ATP8B4 CXCL8 SORBS2 SERPINB9 PTPN14 GFPT1 CYTIP RASAL3 OLFML3 CD83 ENPP5 MIMS2 NEXN CYTH4 CMTM7 TLR2 IER2 IRAK2 POLR2L TGM4 IL18 ABTB3 TBXAS1 CD180 NR4A2 GNA14 MEIS2 MMP25 IKZF3 NCF2 SELPLG ICAM1 XKR3 RYR2 CCL2 TMSB4X MUC17 ABL2 ABI3BP IL31RA PTGER4 SH3TC1 IFITM2 CCL20 MSR1 NFKBIA MAFF CXCL3 CD68 SCARA3 MAP2K3 PTPRQ RAB20 NEK1 ENAM IL6 CXCL2 CSF2RB RBFOX3 LCP1 RILPL2 MGLL ALDH3B1 S100A4 SERPINB1 PLAUR PLBD1 FBLN1 PLS1 FES SNTB2 SULF1 B4GALT1 RGS1 CHIC1 ITGB6 NDNF SLC2A5 TMSB10 DMD DUSP1 PRDM1 GOLGA4 B2M G0S2 DENND3 EPSTI1 TIPE3 CYBA IL1A PCSK5 RELN UCP2 HCK RGS10 PICK1 NDST3 S100A11
Column: 13073_2023_1207_MOESM6_ESM.xlsx-Wound_Response-Genes
Caption: two metabolic states—MTC and GPM (Garofano et al.) [9] by performing GSEA (Additional file **6**)  Additional file 6: Table S5. Cellular and metabolic gene-set GSEA and leading gene-edge gene list

Paper: PMC10337060 (part 3 of 5)
